Gene lists read by software from the paper's tables and supplementary files (Rummagene). Names were converted to human gene symbols, whatever the organism studied; row order is not kept.

Genes (390): IGF2, NTRK3, FN1, SOX11, FANCD2, SYNE1, EP400, MYCN, IL6ST, PGAP3, BUB1B, TET2, SYK, CDKN2A, XPC, DCC, RB1, MEN1, MRE11, NSD2, PIK3CG, SAMD9, RNF2, BCL11B, CSF1R, AFF3, TET1, SOX2, XPO1, MARK1, ERCC2, EGFR, DST, WRN, ADGRA2, NRAS, GDNF, STK11, ETV4, CHEK2, CDK8, GRM8, SUFU, EPHA7, CCND2, NF2, MPL, JAK1, BRAF, KDR, NIN, RAD50, NPM1, DAXX, CCND1, HSP90AB1, ERCC1, AURKC, ARID2, LPP, MUTYH, PDGFRB, SMARCA4, AXL, CDK12, CRBN, ITGA9, PALB2, CDC73, NFE2L2, AKAP9, PBX1, BCL9, EPHB4, RNF213, EPHB1, NBN, JUN, PDGFB, RNASEL, BCR, NTRK1, CYLD, ATF1, IKZF1, MALT1, IL21R, TCF12, ITGB2, GNAS, CDH20, BRIP1, WT1, KIT, VHL, DDR2, ITGA10, FOXP1, MLH1, TCF3, PAX5, STK36, PTPRD, MTRR, KMT2C, PARP1, ZNF384, CREBBP, LIFR, NFKB1, IKBKB, BAP1, CMPK1, FLT3, SBDS, CD79A, IL2, AURKB, MYB, DDIT3, POU5F1, XPA, HNF1A, ERBB4, MAPK1, NF1, KRAS, TNK2, PRKAR1A, MITF, FOXL2, FGFR4, PPARG, PRKDC, MYCL, MAFB, SMO, KAT6B, IKBKE, BIRC3, ASXL1, JAK2, BLM, GATA2, FLT1, PMS2, RUNX1, NOTCH2, EXT1, MYH9, FH, PHOX2B, HOOK3, MMP2, NFKB2, GUCY1A2, MET, FANCG, NUMA1, ERBB3, HIF1A, AFF1, PBRM1, FANCA, RARA, TGM7, BCL11A, SEPTIN9, FAS, RALGDS, CKS1B, CYP2D6, CDKN2C, CHEK1, HLF, TSC1, PDGFRA, MYD88, SMAD2, PIK3R2, CBL, CDH2, ABL1, FOXO1, TRRAP, TRIM33, SMARCB1, NUP214, ATM, EZH2, GNA11, APC, TNFRSF14, KLF6, FANCF, MSH6, BIRC2, PTPRT, MLLT10, KEAP1, MYC, IRS2, MTR, LRP1B, PTCH1, TLR4, ZNF521, FLT4, DPYD, BIRC5, FGFR2, MYH11, ING4, ERBB2, BRD3, HSP90AA1, MAP2K1, FOXP4, ERCC5, CD79B, CREB1, RECQL4, BMPR1A, FLCN, DNMT3A, PPP2R1A, TLX1, TCF7L2, CYP2C19, FLI1, CDH11, RUNX1T1, MDM4, MCL1, ABL2, HCAR1, THBS1, CEBPA, AURKA, EP300, NUP98, TP53, FZR1, CCNE1, PDE4DIP, LTF, ETV1, TSHR, ALK, AKT3, MAGI1, CRTC1, FGFR3, ETS1, PLAG1, NCOA2, TRIM24, FANCC, IDH1, IL7R, CDK6, CDH5, SOCS1, ADGRB3, CTNNB1, PAX8, PTEN, BCL2L1, AKT1, MTOR, PLEKHG5, PTPN11, SRC, UBR5, ITGB3, PTGS2, PIK3C2B, COL1A1, CRKL, MDM2, SGK1, TIMP3, PIK3CB, CARD11, TCL1A, MAF, BCL2L2, AKT2, PIM1, POT1, NCOA1, DEK, UGT1A1, TRIP11, PIK3CA, SDHB, NOTCH1, ATR, TAL1, MAPK8, CDKN2B, KMT2A, RAF1, ARID1A, ROS1, ADAMTS20, MARK4, BCL3, PKHD1, SF3B1, TGFBR2, RHOH, FGFR1, TPR, MAML2, FOXO3, GNAQ, PIK3CD, SMUG1, PLCG1, NSD1, CSMD3, CDK4, RRM1, PER1, LTK, ERCC3, XRCC2, PIK3R1, TAF1L, EPHA3, PAX3, PML, IDH2, TCF7L1, ERG, TSC2, NOTCH4, MUC1, SDHA, SDHD, CTNNA1, DICER1, PAX7, JAK3, PMS1, MBD1, HRAS, DDB2, IGF1R, EML4, FBXW7, RET, MAP2K4, LCK, SDHC, ESR1, IRF4, TOP1, ADGRL3, MAP2K2, PRDM1, ARNT, ACVR2A, IGF2R, SMAD4, SETD2, MSH2, EPHB6, NLRP1, MN1, REL, CIC, ERCC4, PSIP1, RPS6KA2, KAT6A, BLNK, BCL2, LAMP1, GATA3, CILK1, EXT2, MAP3K7, BCL10, TNFAIP3, NCOA4, CDH1, BCL6, KNL1
Column: CAM4-8-5116-s011.xlsx-工作表1-Table_S5_CNVs_of_33_NPC_tumors_were_analyzed_by_ONCOCNV
Caption: q were identified in NPC tumors according to the numbers of gene‐level CNVs (Figure **S5**)  Click here for additional data file

Genes (49): TCL1A, EP400, CDH1, PKHD1, FGFR3, SMARCA4, NFKB2, PIK3R2, MPL, KDR, NOTCH4, TGFBR2, LCK, SEPTIN9, SYNE1, RUNX1, PTGS2, FBXW7, CSMD3, MYH11, EPHB1, IDH2, DST, COL1A1, PTPRT, CDK4, CYLD, NCOA2, RECQL4, FGFR1, LRP1B, ADGRL3, ERBB2, RNF213, MTR, PLCG1, TBX22, ARID1A, SMAD4, IL21R, TP53, TRRAP, AXL, KRAS, IKZF1, ERCC5, MAP3K7, PARP1, PALB2
Column: CAM4-8-5116-s010.xlsx-工作表1-Unnamed_1
Caption: of them were confirmed either by Sanger sequence or pyrosequencing as listed in Table **S4**  Click here for additional data file

Genes (40): KRAS, NCOA2, TRRAP, HSP90AB1, TP53, TGFBR2, ZNF384, ERCC5, PLCG1, ADGRL3, CDKN2A, TCL1A, SMAD4, RECQL4, PTPRT, PARP1, PKHD1, ERBB2, COL1A1, ARID1A, CCND2, DST, LRP1B, IL21R, CDH1, LCK, EP400, NFKB2, NOTCH4, PTGS2, RNF213, IDH2, MYC, PIK3R2, IKZF1, ING4, PALB2, MAP3K7, EPHB1, CYLD
Column: CAM4-8-5116-s009.xlsx-工作表1-Table_S3_PCR_Primers
Caption: sequencing, we then choose pyrosequencing for alternative validation method using the indicated primers (Table **S3**)  Click here for additional data file

Genes (41): CBL, LAMP1, SDHB, FBXW7, PLAG1, ABL1, EXT1, MTOR, PAX7, BLM, NSD2, ING4, ERCC1, TLR4, CRTC1, KMT2A, IGF1R, RNF2, MAGEA1, SMARCA4, BCL2, TCF7L1, ATRX, MYH11, PRDM1, NTRK1, EP300, MARK1, HIF1A, GATA2, ALK, RAD50, CDH20, STK36, PHOX2B, JUN, TRIP11, FLT4, CHEK1, NFKB2, DDB2
Column: CAM4-8-5116-s007.xlsx-工作表1-Table_S1_Ion_AmpliSeqTM_Comprehensive_Cancer_Panel
Caption: of 409 cancer‐related genes using predesigned primers from a CCP (Thermo Fisher Scientific, Table **S1**)  Click here for additional data file

Genes (40): EXT2, CSF1R, PLCG1, FN1, BCL2L1, TCF7L2, GATA3, HLF, DDIT3, KAT6A, PAX8, EP400, APC, TRRAP, RAF1, AURKA, CCND1, ERCC2, RNF213, IRF4, SMARCB1, ABL2, NTRK3, BLNK, PIK3C2B, WRN, CDH5, MYH9, FGFR1, MAGI1, CHEK2, MTR, SDHC, SUFU, LCK, IGF2, NIN, TLX1, PRKAR1A, MARK4
Column: CAM4-8-5116-s007.xlsx-工作表1-Unnamed_1
Caption: of 409 cancer‐related genes using predesigned primers from a CCP (Thermo Fisher Scientific, Table **S1**)  Click here for additional data file

Genes (41): CSMD3, PIK3CA, GDNF, NKX2-1, CDK12, FOXL2, SMO, LIFR, BCL2L2, AR, MALT1, SDHD, AURKB, PLEKHG5, WT1, FGFR2, CCND2, EPHA3, PBRM1, MBD1, KAT6B, TNFAIP3, ROS1, IGF2R, IRS2, KMT2C, ACVR2A, NBN, EZH2, NUMA1, MTRR, SYK, BMPR1A, HNF1A, TCL1A, ERCC3, PRKDC, RALGDS, TSC1, CIC, DDR2
Column: CAM4-8-5116-s007.xlsx-工作表1-Unnamed_2
Caption: of 409 cancer‐related genes using predesigned primers from a CCP (Thermo Fisher Scientific, Table **S1**)  Click here for additional data file

Genes (41): ADAMTS20, TNFRSF14, ARID1A, RPS6KA2, SEPTIN9, BRAF, MUC1, CDK4, ADGRL3, FOXO1, TSC2, HOOK3, ITGA10, SMUG1, CCNE1, XPA, RARA, AURKC, EPHA7, MCL1, AMER1, GNA11, MAML2, PIK3CB, BCL3, FGFR3, PML, PBX1, TET1, DEK, ERCC4, SYNE1, IKBKB, KDM5C, NUP214, MLLT10, CKS1B, NCOA1, CTNNA1, PSIP1, NLRP1
Column: CAM4-8-5116-s007.xlsx-工作表1-Unnamed_3
Caption: of 409 cancer‐related genes using predesigned primers from a CCP (Thermo Fisher Scientific, Table **S1**)  Click here for additional data file

Genes (41): TNK2, HRAS, NCOA2, FANCA, BRD3, PIK3CD, CDK6, ITGA9, NOTCH1, CMPK1, IKBKE, MMP2, RRM1, TSHR, ARID2, AXL, NUP98, MUTYH, PTCH1, TAF1, DICER1, CD79A, PDE4DIP, MAP2K1, LPP, SETD2, BCL6, TET2, GNAQ, AFF1, XPC, KDM6A, FOXO3, SOCS1, PMS1, MDM2, RB1, CTNNB1, EPHB1, ERCC5, FGFR4
Column: CAM4-8-5116-s007.xlsx-工作表1-Unnamed_4
Caption: of 409 cancer‐related genes using predesigned primers from a CCP (Thermo Fisher Scientific, Table **S1**)  Click here for additional data file

Genes (41): NOTCH2, ADGRB3, SOX11, PTEN, BCL9, TAF1L, TFE3, CDK8, ARNT, NCOA4, KDR, DNMT3A, PIK3CG, GNAS, TOP1, PMS2, IKZF1, SF3B1, BRIP1, FANCC, CD79B, PDGFB, MAP2K2, AFF3, FOXP1, FH, ERG, EPHB4, HSP90AA1, PAK3, CYLD, LRP1B, MDM4, RECQL4, ITGB2, XPO1, UBR5, RUNX1, COL1A1, MYB, MN1
Column: CAM4-8-5116-s007.xlsx-工作表1-Unnamed_5
Caption: of 409 cancer‐related genes using predesigned primers from a CCP (Thermo Fisher Scientific, Table **S1**)  Click here for additional data file

Genes (41): AKAP9, CDC73, SGK1, KEAP1, PALB2, RUNX1T1, BCR, CYP2C19, FLCN, ITGB3, EPHB6, XRCC2, DPYD, NOTCH4, PIK3R1, UGT1A1, MPL, MYC, NF1, TGFBR2, BTK, POT1, FOXP4, TAL1, HSP90AB1, ESR1, IL2, CRBN, SOX2, TP53, LTF, BAP1, ASXL1, PDGFRA, REL, PTGS2, MEN1, FANCD2, MAP2K4, CDKN2A, ADGRA2
Column: CAM4-8-5116-s007.xlsx-工作表1-Unnamed_6
Caption: of 409 cancer‐related genes using predesigned primers from a CCP (Thermo Fisher Scientific, Table **S1**)  Click here for additional data file

Genes (41): FLI1, TGM7, ATF1, DST, GRM8, BUB1B, KIT, MAP3K7, SRC, PIK3R2, PDGFRB, PARP1, MRE11, FZR1, FANCF, BIRC2, BCL10, SAMD9, MYCL, SH2D1A, CREB1, CDKN2B, JAK1, POU5F1, CYP2D6, IL21R, LTK, PTPN11, ETS1, RET, USP9X, CILK1, NF2, ZNF384, TBX22, ERBB2, CDH1, MET, AKT1, TPR, NPM1
Column: CAM4-8-5116-s007.xlsx-工作表1-Unnamed_7
Caption: of 409 cancer‐related genes using predesigned primers from a CCP (Thermo Fisher Scientific, Table **S1**)  Click here for additional data file

Genes (41): PER1, EGFR, CARD11, SMAD2, FANCG, NRAS, ETV1, NFE2L2, TRIM24, ERBB3, CREBBP, MAF, MITF, SBDS, VHL, G6PD, AKT2, KLF6, PAX3, ATM, BCL11A, TCF12, ZNF521, SSX1, BIRC3, IDH1, IL6ST, FLT1, PIM1, THBS1, JAK2, DAXX, PTPRD, GUCY1A2, PPARG, MSH2, CDH11, MAPK1, RHOH, MYCN, CDKN2C
Column: CAM4-8-5116-s007.xlsx-工作表1-Unnamed_8
Caption: of 409 cancer‐related genes using predesigned primers from a CCP (Thermo Fisher Scientific, Table **S1**)  Click here for additional data file

Genes (40): MAPK8, WAS, BCL11B, PTPRT, FLT3, PPP2R1A, PKHD1, KNL1, MAFB, MSH6, TCF3, GATA1, SMAD4, DCC, NSD1, SDHA, MYD88, ERBB4, CEBPA, PGAP3, JAK3, PAX5, NFKB1, BIRC5, KRAS, EML4, FAS, RNASEL, AKT3, TRIM33, IDH2, CDH2, CRKL, ETV4, STK11, IL7R, HCAR1, MLH1, ATR, TIMP3
Column: CAM4-8-5116-s007.xlsx-工作表1-Unnamed_9
Caption: of 409 cancer‐related genes using predesigned primers from a CCP (Thermo Fisher Scientific, Table **S1**)  Click here for additional data file

Paper: PMC6718742
